Source: Rummagene, which extracts columns of genes from supplementary tables. Genes are given as human symbols even where the study used another organism, and not in the table's order.

Genes (20): IL12B CCL2 FASLG CCR5 CCR2 CCL13 IFNG IL13 BMP2 CCL3 CSF3 CCL11 CCL8 IL10 CXCL10 CXCL9 CCL5 CXCL6 CXCL1 CXCL2
Column: fvets-07-589367.nxml--Gene
Caption: >1, 21 genes were downregulated (fold of change <1) and 29 were undetectable (ND) (**Table 4**)  Transcriptional profile of the cytokines and chemokines in the large colon of the horses with large colon displacement and volvulus; 84 genes of the RT2 Profiler™ PCR Array Horse Cytokines & Chemokines were reportedOSMTNFSF10CD70C5CX3CR1IL17FIL2RBIL10RACSF1LIFCXCL11CCL20CXCL13IL3PF4MIP-2BETATNFTNFRSF11BTNFSF13TNFSF13BVEGFA

Genes (21): IL17A IL17C CXCL8 IL7R IL1R1 IL6 IL9R IL18 IL1RN IL18R1 IL16 TGFB2 IL6ST IL5 IL1B IL10RB IL15 IL4 IL23A IL4R IL1A
Column: fvets-07-589367.nxml--Gene_1

Genes (21): IL17B CD40LG TNFSF4 IL5RA IL7R CCL22 NAMPT CCL24 IL24 IL21 TNFSF11 LTA LTB MIF FLT3LG TNFSF14 AIMP2 IL9 IL33 CCL4 EBI3
Column: fvets-07-589367.nxml--Gene_2

Genes (20): IL2RB IL17F IL10RA TNFSF10 PF4 C5 CX3CR1 LIF CXCL11 TNFSF13B VEGFA TNF IL3 OSM CD70 CSF1 CCL20 TNFSF13 TNFRSF11B CXCL13
Column: fvets-07-589367.nxml--Gene_3

Paper: PMC7728609
